Paper: PMC7202603
Gene lists read by software from the paper's tables and supplementary files (Rummagene). Names were converted to human gene symbols, whatever the organism studied; row order is not kept.

Column: pone.0232474.s001.docx-1-Sequence_5_3
Caption: HPV detection and genotyping method and EBV detection.(DOCX)  Click here for additional data file
Genes (6): CGA GCA GCG GUCY2C QPCT UGT8
